Paper: PMC4423486
Gene lists read by software from the paper's tables and supplementary files (Rummagene). Names were converted to human gene symbols, whatever the organism studied; row order is not kept.

Column: 13073_2015_152_MOESM13_ESM.xlsx-Clinvar-Genes
Genes (32): PPOX, SEMA4A, CFB, CA2, CST3, PRSS1, TTN, BANK1, MASP2, SCNN1A, STAT1, AGXT, TMPRSS4, SETX, SERPINE1, CYP2D6, FECH, TPCN2, ADAMTS13, PMP22, CTH, GNPTAB, CHIT1, FMO3, ITGA2B, PLA2G7, RPL11, ITPA, CASP10, KLK1, IL7R, COL18A1
